Paper: PMC11294703
Source: Rummagene, which extracts columns of genes from supplementary tables. Genes are given as human symbols even where the study used another organism, and not in the table's order.

Column: mmc1.pdf-3-Gene
Genes (16): KRT10, FLG, ETV5, MAP3K1, EREG, FOSL1, PFKFB4, DUSP4, EGR1, CYP1A1, GAPDH, KRT1, IER3, ALPP, PTPRE, ALPG
